Paper: PMC6011074
Source: Rummagene, which extracts columns of genes from supplementary tables. Genes are given as human symbols even where the study used another organism, and not in the table's order.

Column: 9538671.f1.docx-1-Gene; 9538671.f1.docx-3-Gene
Caption: Table S1: the search strategy applied in all databases. Table S2: lists of included/excluded studies with reasons. Table S3: Hardy–Weinberg equilibrium of polymorphisms in control subjects. Table S4: quality assessment of each study based on the Newcastle–Ottawa Scale. Table S5: the number of studies for CETP/LIPC/LPL/ABCA1/ABCG1 polymorphisms in PCV. Figure S1: funnel plot of 7 SNPs in PCV in the allelic model. Figure S2: funnel plot of 7 SNPs compared between PCV and AMD in the allelic model  Click here for additional data file
Genes (5): ABCA1, ABCG1, CETP, LIPC, LPL
